Source: Rummagene, which extracts columns of genes from supplementary tables. Genes are given as human symbols even where the study used another organism, and not in the table's order.

Genes (5): ASH1L NSD1 NSD2 NSD3 SETD2
Column: 13059_2024_3415_MOESM2_ESM.xlsx-Sheet1-Supplementary_Table_1

Paper: PMC11465688
